Gene lists read by software from the paper's tables and supplementary files (Rummagene). Names were converted to human gene symbols, whatever the organism studied; row order is not kept.

Genes (8): PRKCB, SNRPN, TPO, YEATS2, SLC16A3, NTRK3, CSNK1D, PLCB1
Column: main.pdf-2-Gene_symbol

Genes (10): HLA-DRB1, EPHB2, HEPACAM, PIK3CG, TNIP2, XIRP1, PCDHA1, RGS7, DISC1, SCFD2
Column: main.pdf-4-Gene_symbol

Genes (483): RAI1, TERB2, ST7, NEFL, RAB11FIP5, GALNT14, NIPA2, MAPK3, PSMD10, ATRNL1, PDZD4, MRTFB, PARD3B, EML1, FLT1, MBD3, GTF2I, STK39, SLC39A11, NCKAP5L, FBXO15, ARNT2, DLX1, CHRNA7, ALOX5AP, GABRB1, MACROD2, DRD2, SLC22A15, CAMSAP2, GSN, LMX1B, BTAF1, PCDHA6, LAMC3, PCDHA4, ALDH5A1, NSD1, HTR2A, HCFC1, NDUFA5, CNR1, SHANK2, GALNT13, MSR1, KHDRBS2, PTEN, TBC1D5, ASTN2, MTF1, GSK3B, EP300, JMJD1C, DPP10, BICDL1, PCDH19, CAMTA1, PDE4A, CLTCL1, AFF2, SCN1A, TSC1, RBMS3, GABRB3, SLC25A12, TSPAN7, SYT3, UBL7, APC, CXCR3, GPR139, PCDHA11, CEP41, OR1C1, FEZF2, ITGB3, FOXP1, DNM1L, GLO1, GRID1, TNIP2, ERBB4, IL1R2, NRP2, SYNGAP1, KIAA1586, ADARB1, PRUNE2, CACNA1G, FMR1, EIF4EBP2, SLC38A10, TBL1X, HRAS, XPC, MTX2, SLC1A1, HDAC6, TAF1C, GPX1, DHCR7, FBXO40, EGR2, SNTG2, PTGS2, IL1RAPL2, SCN8A, FHIT, YEATS2, ROBO1, PECR, MCC, PTPRT, SERPINE1, MSN, GABRA3, LRRC7, SEZ6L2, PSD3, GABRQ, NLGN4X, MAGED1, KCNMA1, MYO16, DDX11, STXBP1, DCX, ATRX, GNB1L, KATNAL2, IL1RAPL1, LRP2, CTTNBP2, PCDH15, AUTS2, JARID2, GNAS, SCN2A, ADK, CDH9, CA6, HDAC4, MBD1, RAPGEF4, KLC2, ESRRB, BIN1, AGAP1, CMIP, KIF5C, NRCAM, DPP6, DDX53, RPP25, EIF4E, SOX5, PEX7, IMMP2L, GNA14, ARX, FER, SCFD2, PON1, EN2, CHD7, ARID1B, SNRPN, LRRC1, GRIN2B, CD38, KCND2, SLC25A27, CACNA1D, MBD4, FRK, TSC2, CDH10, DIAPH3, RAB39B, NLGN4Y, PCDHA8, XIRP1, PINX1, SETDB1, GOLM2, TBL1XR1, EPHB6, UBR7, PCDH10, FOXP2, RGS7, NRXN2, PCDHA9, EHMT1, SETD2, MET, MCPH1, GUCY1A2, PCDHGA11, MAOA, HLA-A, SLC6A4, HMGN1, CACNA1C, MBD6, HEPACAM, PER1, NPAS2, SYN1, PLN, SLC25A14, CSNK1D, FGFBP3, TGM3, KCNJ10, PTPRC, ZNF407, ESR1, SDC2, AFF4, UBE3B, SDK1, ATP2B2, TH, RHOXF1, NTNG1, CTNNA3, ARHGAP15, PCDHAC1, GABRA4, SUCLG2, TLK2, CNTN5, RASSF5, SETDB2, PCDHA12, NLGN3, PTPN11, TDO2, MECP2, CYFIP1, FAM135B, FABP7, CNTNAP2, TBX1, DIPK2A, REEP3, DLX6, XPO1, CDKL5, NELL1, COP1, ANKRD11, PCDH8, NOS2, LRFN5, PRSS38, AGTR2, UBE3C, GPC6, HTR3C, DMPK, DPYD, GAP43, TTN, NRXN3, PCDHA1, EPHB2, NIPA1, DLG4, GAS2, CBS, ASS1, EXT1, TUBGCP5, AGMO, ARHGAP11B, AR, PHF8, CDH8, CNTN3, PCDHAC2, HSD11B1, RELN, PLCB1, DRD3, DMD, POGZ, CTNNB1, TYR, KMT5B, GRM8, CYP11B1, TOMM20, HNRNPH2, PLCD1, NOS1AP, ASMT, NFIA, CNTN4, SLC16A7, NXPH1, CADPS2, RBFOX1, FRMPD4, DUSP22, CD44, PRKCB, C4B, HTR7, GRIN2A, PCDHA3, DNER, KCNT1, BCL2, HTR1B, PCDHA7, SLC9A6, DDC, EPC2, SLC9A9, FBXO33, DLGAP2, DCTN5, RPL10, CIMAP1D, PRKD1, PIK3CG, FAT1, NSMCE3, SGSM3, PCDHA2, ZNF18, HTR3A, UBE2H, PCDH9, DCUN1D1, NTRK1, ADORA2A, ITGB7, SYNE1, CHD8, GRID2, ADNP, SYT17, SATB2, MAP2, CACNA1F, PCDHA5, GLRA2, TMEM231, RB1CC1, NTRK3, PDE4B, UPF3B, MAPK1, CHST5, NBEA, PDE1C, SH3KBP1, CREBBP, FABP5, KDM5C, SLC30A5, ESR2, ITGA4, LAMB1, LAMA1, ABAT, OTX1, TSN, PLAUR, BAIAP2, SLC4A10, DISC1, DYRK1A, ADSL, ARHGAP24, GSTM1, UBR5, PPP1R3F, ZSWIM5, WNT2, CACNA1H, EPHA6, LRPPRC, MTHFR, CDH22, OPRM1, FOXG1, BRCA2, KCTD13, OPHN1, SHANK1, MEF2C, NIPBL, PTCHD1, TAF1L, GRIK2, DAPK1, PPP1R1B, TMLHE, INPP1, HERC2, HLA-DRB1, THRA, BCKDK, GAN, ST8SIA2, CADM1, CD99L2, SEMA5A, ICA1, OXTR, MBD5, ADA, SPAST, CNTNAP3, USP9Y, MDGA2, GRM5, HOMER1, ERG, NF1, SLC25A24, AHI1, MYO1A, F13A1, CUL3, TSPOAP1, ANK3, CNTNAP5, PCDHA13, VASH1, ADCY5, RORA, GRIP1, RPS6KA2, SLC16A3, HOXA1, DNAJC19, UBE3A, ZNF827, YTHDC2, MARK1, ADRB2, TRIP12, PRKN, APBA2, SBF1, TPH2, FGD1, DLX2, AVPR1A, HS3ST5, DAB1, MAPK8IP2, CNTN6, MED12, HUWE1, LZTS2, NLGN1, EP400, TBR1, PCDHA10, TPO, RIMS3, GRPR, FOLH1, SNX19, CACNA1B, ATP10A, PITX1, ZBTB16, SLC6A8, ATXN7, VPS13B, SHANK3, NRXN1, HOXB1, AGBL4, SND1, WNK3
Column: mmc3.xlsx-Supplementary_data_S2-Table_S3_List_of_484_autism-implicated_genes_examined_in_the_current_study
Caption: Supplementary Table S3List of 484 autism-implicated genes examined in the current study

Genes (18): SCFD2, HLA-DRB1, TPO, XIRP1, YEATS2, PCDHA1, EPHB2, CSNK1D, TNIP2, NTRK3, PLCB1, HEPACAM, SLC16A3, PRKCB, SNRPN, RGS7, DISC1, PIK3CG
Column: mmc2.docx-0-Gene_symbol
Caption: Supplementary Table S2Minor allele frequencies of the MRE-SNPs in Americans as listed in Exome Variant Server

Paper: PMC4411356
